Paper: PMC11970984
Source: Rummagene, which extracts columns of genes from supplementary tables. Genes are given as human symbols even where the study used another organism, and not in the table's order.

Column: v1.xml-Table_2-Unnamed_0
Genes (7): PBRM1, TERT, TP53, PIK3CA, MET, VHL, SETD2

Column: v1.xml-Table_3-Unnamed_0
Genes (5): STAT3, SCGN, ZNF582, PDZK1, CRP
